Paper: PMC5927525
Gene lists read by software from the paper's tables and supplementary files (Rummagene). Names were converted to human gene symbols, whatever the organism studied; row order is not kept.

Column: koni-07-05-1423167.nxml--STS_cell_line
Caption: (RFI >5, 27%), moderate (RFI >2 and <5, 46%) or low (RFI <2, 27%), **Table 2**  Phenotype of STS cell linesHT1080DMR402.91NARAHS5S1S3S23S26S25S24MEAN % (SEM%)
Genes (7): PSMD1, RPS23, RPS24, RPS25, RPS26, RPS5, WDR20
